Gene lists read by software from the paper's tables and supplementary files (Rummagene). Names were converted to human gene symbols, whatever the organism studied; row order is not kept.

Genes (6): GAPDH GOLGA2 CAMSAP2 MARK2 AKAP9 USO1
Column: elife-105977.nxml-Table_2-Name

Paper: PMC12058119
